Paper: PMC6297773
Source: Rummagene, which extracts columns of genes from supplementary tables. Genes are given as human symbols even where the study used another organism, and not in the table's order.

Column: mmr-19-01-0093.nxml--A_Age_group
Caption: identified. Finally, 11 overlapping genes were obtained between candidate genes and DEGs in GSE51588 (**Table IV**)  Overlapping genes between candidate genes and differentially expressed genes in GSE51588Gene nameTFVEGFABST2EMCNVITABHD2ARHGAP11BBTCDIXDC1KAL1RAD51AP2
Genes (19): HAPLN1, CXCL12, BCL2, TF, IGFBP1, CALCRL, CCNB1, PBK, S100A8, RCAN1, EDNRA, S100A1, CD36, MRTFB, CTSS, MMP14, MFAP2, BTC, VEGFA

Column: mmr-19-01-0093.nxml--Unnamed_0
Genes (11): RAD51AP2, ANOS1, ARHGAP11B, ABHD2, BTC, VIT, VEGFA, EMCN, TF, DIXDC1, BST2
